Paper: PMC10771303
Gene lists read by software from the paper's tables and supplementary files (Rummagene). Names were converted to human gene symbols, whatever the organism studied; row order is not kept.

Column: Table_2.XLSX-Measured_values-Sample; Table_2.XLSX-Reads-Unnamed_0
Caption: Click here for additional data file
Genes (7): ACKR2, MAB21L3, DIO2, CD1C, PSMD1, RPS5, DIO3
